Paper: PMC9484246
Source: Rummagene, which extracts columns of genes from supplementary tables. Genes are given as human symbols even where the study used another organism, and not in the table's order.

Column: 12935_2022_2708_MOESM1_ESM.docx-6-Marker_Reagent
Caption: antibody panels and reagents used for each tissue can be found in Additional file **1**  Additional file 1: Table S1A. Flow cytometry reagents for analysis of mouse blood. Table S1B. Populations analyzed in mouse blood. Table S2A. Flow cytometry reagents for analysis of antigen presenting cells from mouse tDLN and tumor cell samples. Table S2B. Antigen presenting cell populations analyzed in mouse tDLN and tumor cell samples. Table S3A. Flow cytometry reagents for analysis of lymphoid cells from mouse tDLN and tumor cell samples. Table S3B. Lymphoid cell populations analyzed in mouse tDLN and tumor cell samples. Table S4A. Flow cytometry reagents for analysis of AH1-tetramer+ cells from mouse tumor cell samples. Table S4B. AH1-tetramer+ cell populations analyzed in mouse tumor samples
Genes (8): CD4, PTPRC, CD44, SELL, CD8A, CD19, ICOS, CD69
